Paper: PMC6691206
Gene lists read by software from the paper's tables and supplementary files (Rummagene). Names were converted to human gene symbols, whatever the organism studied; row order is not kept.

Column: mmr-20-03-2712.nxml--Gene_symbol
Caption: CALM1, IL8, STAT3, ESR1, RPS27A, ACACB, CD44, INSR, ERBB2, PPP2CA, CDK2, PTPRC and SMAD3 (**Table III**)  Hub genes among the three datasetsMAPK1JUNMYCFOSEGR1Bcl2IL6CALM1IL8STAT3ESR1RPS27AACACBCD44INSRERBB2PPP2CACDK2PTPRCSMAD3
Genes (19): CXCL8 SMAD3 CALM1 ACACB PPP2CA EGR1 CD44 INSR JUN MAPK1 RPS27A CDK2 MYC PTPRC STAT3 ESR1 ERBB2 FOS IL6
